Source: Rummagene, which extracts columns of genes from supplementary tables. Genes are given as human symbols even where the study used another organism, and not in the table's order.

Genes (69): HLA-DRB1, CBLB, GADD45B, HLA-DQA1, NIBAN1, HLA-DRB5, FCRL2, HSPA1A, SPTBN1, CHPT1, RPL38, IGLL5, CXCR3, RFTN1, MT-ATP6, ITM2B, TNFRSF13B, FCRL3, MARCKSL1, LGALS1, CXCR4, MARCKS, ARID5B, RGS1, KLF6, SYNE2, IFITM1, SETD2, JCHAIN, EEF1G, SOX4, GYPC, FOXP1, GSTP1, FOSB, SELL, DERL3, SLAMF1, HLA-DPB1, FCGR2B, SYK, SNRPB2, NME1-NME2, HOPX, TSC22D3, POU2F2, FMNL1, ENTPD1, TCF4, REL, ITGB1, CD69, SIGLEC10, MT-ATP8, NDUFA11, MGST3, AFF3, CCDC50, BLOC1S1, SCIMP, JUN, LENG8, FCRLA, FCER2, PARP14, CLK1, XPO6, PAG1, PDE4D
Column: 0836257f0c69c864c09f52ed.xlsx-Cluster_2-Supplementary_Table_5_DE_Genes_S1_Positive_vs_S1_Negative_B_cells; b0575ef72ca7860a5b1a5fb9.xlsx-Cluster_2-Supplementary_Table_5_DE_Genes_S1_Positive_vs_S1_Negative_B_cells
Caption: S1− counterparts, suggesting that they may have developed in a more IFN-γ rich environment (**Supplementary Table 5**)

Paper: PMC8963700
